Gene lists read by software from the paper's tables and supplementary files (Rummagene). Names were converted to human gene symbols, whatever the organism studied; row order is not kept.

Genes (15): RPL13A, TACR1, PRSS35, PTGES, ACTB, ASPN, RPL27, YWHAZ, SAAL1, KNG1, MMP8, EPYC, CILP, IL11, IL17RB
Column: Data_Sheet_1.PDF-1-Gene

Paper: PMC12888044
